Gene lists read by software from the paper's tables and supplementary files (Rummagene). Names were converted to human gene symbols, whatever the organism studied; row order is not kept.

Genes (134): ABI1, ABI2, ABI3, APBB1IP, ARHGAP4, ARHGEF6, ARHGEF7, ARVCF, CDC42, CDH1, CHL1, CRB1, CRB2, CTNNA1, CTNNA2, CTNND1, CTNND2, CWC22, CYFIP1, CYFIP2, DES, DLG1, DLG2, DLG3, DLG4, DSP, DST, ENAH, EPPK1, EPS8, EPS8L1, EPS8L2, EPS8L3, EVL, EVPL, EVPLL, EZR, FAT1, FAT2, FAT3, FNBP1, FNBP1L, FNDC3A, GFAP, GRB10, GRB14, GRB7, INA, ITGB1, ITGB2, ITGB3, ITGB4, ITGB5, ITGB6, ITGB7, ITGB8, ITGBL1, JUP, KANK1, KANK2, KANK3, KANK4, KIF23, L1CAM, LAMA1, LAMA2, LAMB1, LAMB2, LAMB4, LAMC1, LAMC2, LAMC3, LMOD1, LMOD2, LMOD3, LRRC1, MACF1, MAGI2, MSN, NCKAP1, NCKAP1L, NEFH, NEFL, NEFM, NFASC, NRCAM, PARD3, PARD3B, PARD6A, PARD6B, PARD6G, PKP1, PKP2, PKP3, PKP4, PLEC, PPL, PPP1R12A, PPP1R12B, PRKCB, PRKCI, PRKCZ, PRPH, RACGAP1, RAPH1, RDX, RHOA, RHOB, RHOC, ROCK1, ROCK2, SAMD14, SCRIB, SNED1, SPTAN1, SPTB, SPTBN1, SPTBN2, SPTBN4, SRGAP1, SRGAP2, SRGAP2B, SRGAP2C, SRGAP3, TJP1, TJP2, TJP3, TMEM47, TMOD1, TMOD2, TMOD3, TRIP10, VASP, VIM
Column: supp_E16-09-0644v1_mc-E16-09-0644-s02.xlsx-FoxA2_mouse_liver-Unnamed_1; supp_E16-09-0644v1_mc-E16-09-0644-s02.xlsx-FoxA2_mouse_liver-27_50
Caption: Supplemental Materials

Genes (62): ABI1, APBB1IP, CHL1, CRB1, CTNNA1, CTNNA2, CTNND1, CTNND2, CYFIP2, DLG1, DLG2, DSP, DST, ENAH, EPS8, EVL, EZR, FAT1, FAT3, FNBP1, GRB10, GRB14, GRB7, ITGB1, ITGB5, ITGB8, ITGBL1, JUP, KANK1, KANK4, LAMA1, LAMA2, LAMB1, LAMB4, LAMC1, LRRC1, MACF1, MAGI2, MSN, NCKAP1, NFASC, NRCAM, PARD3, PARD3B, PKP2, PKP4, PPL, PPP1R12A, PPP1R12B, PRKCB, RACGAP1, RAPH1, RDX, SAMD14, SNED1, SPTBN1, SRGAP1, SRGAP3, TJP1, TJP2, TMEM47, TMOD1
Column: supp_E16-09-0644v1_mc-E16-09-0644-s02.xlsx-Sheet1-ENSG00000039068
Caption: Supplemental Materials

Paper: PMC5509419
